Gene lists read by software from the paper's tables and supplementary files (Rummagene). Names were converted to human gene symbols, whatever the organism studied; row order is not kept.

Genes (45): SPOCK3 ARID4B ANKRD17 GABRG2 NSMCE2 CDC42SE2 USP53 KANSL1 TRIQK ZNF235 GRM7 DOP1A DNAJC6 TRPM3 AUH SDCCAG8 PHF14 EPB41 SPAG9 CAP2 RUNDC3B SGSM1 EVI5 TAF3 FRMPD4 ACAP2 USP9X PLCXD3 NT5C2 NXPH1 VWA8 RAP1GDS1 AUTS2 GPATCH2L MAPRE2 CCPG1 LONRF2 AGO3 SHOC1 EEA1 UMAD1 AGBL4 ERC1 ADAM12 ACBD6
Column: pnas.2410331121.sapp.pdf-95-RRAS2

Genes (42): TANC2 MAP4K5 WDFY3 OPCML GSK3B CNTN6 ITFG1 DYNC1I1 DIP2B RBFOX1 PDE4DIP DOK6 WNK1 LPGAT1 RAPH1 LSAMP CNKSR2 UGGT2 CCSER2 RBFOX2 MARCHF4 KIFAP3 ARHGAP32 SRPK2 NF1 CDC42BPA ARNT2 DPY19L2 FBXL2 MNAT1 UBE3D MALRD1 CACNB2 NRXN1 ESYT2 BRAF TMTC1 LRP4 NEK1 ATE1 STRN3 ZMYM2
Column: pnas.2410331121.sapp.pdf-96-RANBP17

Genes (45): CDH18 RIT2 PCDH15 SNRNP70 SHANK2 SLC24A2 CACNA2D1 GSE1 BAIAP3 NECTIN3 DSCAML1 TMEM132B LRRC4C SIPA1L3 RGS6 TMEM163 OPCML XKR6 NPNT SLIT2 TSPAN18 PTPRS ZNF536 GALNT17 ZNF704 GRIK1 ZBTB7C PAK3 PTPRO TRPC7 SLC2A13 GALNTL6 LINGO1 KCNIP1 MARCHF4 PEX5L DPP6 TLE4 DACH1 RAP1GAP2 PCBP4 SLC26A3 NRXN1 ATP2B4 VGF
Column: pnas.2410331121.sapp.pdf-97-DGKB

Genes (47): SAMD5 DIP2C KIF5C DOCK6 SHISA9 PCDH9 CSMD2 TNRC6A MSRA KCNMA1 BAZ2B LPP PATJ RPH3A RAB11FIP3 CDK6 ROBO1 MAST4 PARD3 SRGAP3 NCKAP5 XKR4 SOX6 PRLR PLEKHA6 CACNA1A ACAP3 ASTN1 PRKCE CACNA1B EPHB2 ADGRL1 PTPRN2 SLC17A8 NALCN AGAP1 PITPNC1 SPTBN4 ATP9B CUX1 CACNA1C ARHGEF7 RYR1 CUX2 PLCH2 TMEM178B ANKRD36C
Column: pnas.2410331121.sapp.pdf-98-GTF2IRD1

Genes (46): ATP11A SLIT1 CELF4 DTNA GOLGA8B SFPQ AUTS2 PTPRK EPB41L1 ANKRD44 KCNB1 SDK2 HCN1 SCN5A CAMTA1 BRSK2 IGF2BP3 AP2A2 GRIP2 COL18A1 MAPT GRIK2 RNF130 MAGI1 DAPK2 PACRG SHC2 CMIP MICAL3 PABPN1 ATP2B2 CASZ1 PDIA2 HIVEP3 B4GALNT4 STOX2 CREB5 LMX1A ENTREP2 EVL TBCD CELF2 AEBP1 PDE2A MAP7 INO80D
Column: pnas.2410331121.sapp.pdf-99-CYTOR

Genes (43): CPNE5 GULP1 PTPRT ANKRD36 TCF4 CECR2 RALGPS1 LY6H PLD5 GABRG1 LRP1B BICRAL GPC5 GRIK4 DRC8 PODXL2 PLCL1 PKD1 FRMD4A LUC7L3 MAMLD1 DOCK9 DNMT3A CHST8 TNIK LRFN2 DNAJB2 SIMC1 POU2F2 CRH IGF2BP2 FAM163A ADAMTS2 NCOR2 SRCIN1 RASGRF2 KSR2 LDB2 MAML3 DGKD MYT1L EBF4 MARCHF1
Column: pnas.2410331121.sapp.pdf-100-NTRK3

Genes (44): KIFC2 FARP1 CLASP1 ACHE PPFIA3 CAMK2B TNR LRRFIP1 FAF1 PTGIS SEMA6D SHC3 TNRC6B SOBP ABLIM2 CDH10 DGKZ DNAAF9 CHGB DHRSX NOVA1 RAB34 GLDN FYN ALDH1A2 PLXNA4 KMT2A BDP1 NPAS3 RASSF8 MCF2L SYNE1 SNRPN B3GLCT AGPAT4 GPR137C L3MBTL4 ITGB8 CACNG2 SMARCA2 MAST1 FGF14 SRRM2 ST18
Column: pnas.2410331121.sapp.pdf-101-DNER

Genes (42): ADGRB1 PRKN STMN4 RIMBP2 CRACD SYN2 PLXDC2 LRRC4B GTF2I RGS12 RASGEF1B ADCY5 TOX GNAO1 FTO PID1 EHMT1 TRERF1 GREB1 KIAA0930 DSCAM SSBP4 SEMA4B FBXO17 SAMD3 ARHGEF11 IQSEC1 BCL7C CRMP1 KIAA1549L RABL6 EEFSEC SMARCA4 FAM193A GLDC KAT2A NWD2 GLYATL2 MAST2 DLGAP4 GAP43 PI4KA
Column: pnas.2410331121.sapp.pdf-102-SYP

Genes (45): ATP9A PRKAG2 TENM3 DISP3 CYFIP2 FAM171A2 AP3B2 HTR2C ZBTB46 RBM5 NEBL VWA5B1 MYO9B RNF144A KCNQ2 TCF20 SASH1 GRIN2B ZNF609 TIMP2 NOXA1 DOP1B SRRM3 PTPRJ DTNB RNF152 WWOX FBLIM1 ATP8A2 CPNE7 STXBP5L SMYD3 DCX ESRRG GRIA1 TRAF3 TOX2 VAT1L BRD4 DCLK2 FARS2 MYO7A PTP4A3 ATXN10 MACF1
Column: pnas.2410331121.sapp.pdf-103-TMEM108

Genes (47): NAV1 MAP1B CDK9 INSR LMTK3 PELI2 PLEC OSBP2 GLIS3 NCAM1 NFASC MAP4K4 KIAA0319L PDXK CLEC16A CALY HMGB1 CDH9 HIF3A PKNOX1 RBM6 FRMD5 MMP17 BRSK1 BPTF VSNL1 ABLIM1 TMEM130 NRG1 PAM ZFR2 CAMK2A SLC22A17 RYR2 CACNA1E KHDRBS2 ICA1L NPAS2 BIN1 CORO2B DDX17 ATCAY ARHGEF10L ZNRF3 SYN3 DNM1 ARFGEF3
Column: pnas.2410331121.sapp.pdf-104-TRIO

Genes (38): SOX5 ZNF618 DACH1 SYT6 TWIST1 NICOL1 ITGA4 CNTNAP4 FOXP2 RALYL GALNT7 PTPRO TMEM244 CERKL TRPC5 SCGN EBF2 EPHA3 BRINP3 NFIB NFIA CDK6 NRG1 CPNE4 ARHGAP6 ERBB4 RERE FBXW4 GPC5 ZBTB20 MAP2K5 TCF4 IQCJ-SCHIP1 EPHA7 DOCK10 CECR2 NLGN1 NFIX
Column: pnas.2410331121.sapp.pdf-105-HLCS

Genes (37): CAMK4 RNF220 KCNIP4 MCC KCNB2 NTN1 MSRA RHBDL3 DPP6 CDH18 NDST4 VWDE PBX3 PTPRD RIT2 NCAM2 CHD7 IL1RAPL1 CDK14 NRXN1 KCNAB1 MDGA2 ZFPM2 SULF1 TOX CCDC141 NCALD SLIT2 GRIK2 LRRTM4 PDE3A SOX6 FRYL MYO3B PCBP3 ADGRV1 NR3C2
Column: pnas.2410331121.sapp.pdf-106-IL1RAP

Genes (40): ARHGAP24 RIMS1 FLRT2 GLP1R KHDRBS2 LRRC53 TEAD1 ABTB2 PSD3 SDK2 PLCL1 PEX5L PCSK2 ADGRG6 EPHA8 LRRN1 FBXL7 PDLIM5 ZNF385B COL8A1 SEMA6A TRPC5OS TBC1D1 HS6ST3 PDZRN3 PTGDR GRID2 FAM110B LINGO2 ERICH3 RAI14 PRKACB NOVA1 RGS7 TSHZ3 ZNF536 DPF3 CLVS1 MSI2 CACNA2D1
Column: pnas.2410331121.sapp.pdf-107-LINC01748

Genes (32): MBNL2 COL27A1 LRP1B ARHGAP22 RERG GRIN2A LRFN2 DYNC1I1 LYPD1 BACE2 CFAP58 SGCD OPCML EML5 ACOT11 KIAA1217 DMD SORL1 MYO5B FRMPD4 KIAA2012 PATJ PRSS51 RAPGEF4 GRIP1 DISP3 TWIST1 CHGB TCF12 FOXP1 LRIG1 SMOC2
Column: pnas.2410331121.sapp.pdf-108-KCNH7

Genes (36): TOGARAM2 SLC9A9 PID1 BAZ2B ZNF385D KMO DIPK2A SLC8A3 SUSD4 PARD3B MAN1A1 POU2F1 PTCHD1 GLCE NEGR1 DSCAML1 CCNH STARD13 VWA5B1 CA12 FMN1 ARSJ SUMF1 UNC13B CTNNA3 DLG1 TAFA2 PDE5A KCNQ5 PDE1C GABRB2 TMEM196 CPED1 MEF2C PPFIA2 ADGRG2
Column: pnas.2410331121.sapp.pdf-109-AC006019_3

Genes (39): NAALADL2 LRRK1 SYNDIG1 CDH6 SH3D19 FARP1 RBMS1 EFNA5 KITLG SAMD3 HSD17B11 CADPS OTX2 RGS20 AFF3 LRRTM3 KCNMB4 CACNA1A SYTL2 CNR1 AGPAT5 NTNG2 PHLPP1 TTN SEZ6L HYCC1 LPCAT2 SPHKAP MAN2A1 SHROOM3 ADCYAP1 ANGPT1 COL3A1 TRMT11 C1QL1 RIPOR2 ABCD2 P4HA3 FAM13C
Column: pnas.2410331121.sapp.pdf-110-CSMD3

Genes (38): ROBO1 HSD17B12 MLLT3 CLSTN2 VPS13C AKT3 CFAP61 VWA5B2 CDH10 BCL2 PRKAG2 KLF12 PBX1 IGFL4 SAMD5 NALF1 IGF2BP3 CCNJL CNGB1 MAGI1 UBE3A ARHGAP18 FILIP1L KCND2 FGF12 PDE1A PDE2A SMOC1 ST18 MAK ALCAM MEIS1 NAV2 TOX3 ST8SIA6 EPCIP NR2F1 PHACTR2
Column: pnas.2410331121.sapp.pdf-111-SEZ6

Genes (31): KIAA0513 NXPH1 CNGA3 TXLNB ST6GAL1 CCND2 CARMIL1 LRIG3 JMJD1C LIN7A TTC6 KANSL1L XPO4 ALK NYAP2 ME3 LRRN3 CA5A MAP7 CGNL1 CTNNA2 RFX3 SLC24A2 REV3L DDC PCLO C11orf87 NCOR2 ECEL1 CAMK2N1 NEBL
Column: pnas.2410331121.sapp.pdf-112-GRIA2

Genes (36): MRPS25 GRM7 CPEB4 GLRA3 RAB3C CDK15 RNPC3 SLC4A10 GAB1 TMEM108 NOL4 PLOD2 GKAP1 SLC25A12 AMPH EYA2 PDE1B IKZF2 ANKFN1 LRRC7 LIMCH1 ITGA10 SAMD12 SAMD13 INHBA SESTD1 IRS1 ATP1B1 ITGB8 PCDH10 PARP8 CAP2 GHR PLEKHA5 UBR3 GABRA3
Column: pnas.2410331121.sapp.pdf-113-LNX1

Genes (40): CPSF6 GRIA4 CA8 FGF9 NMNAT3 FAM171A1 OTOGL RFC3 MACC1 TRIM9 STAG3 PDE10A PPARA CALCB CREB3L2 BBX GRK5 SIPA1L1 PSIP1 SLCO5A1 PGP REDIC1 CPVL BRD7 PHEX CD163L1 STRADB SYT7 TMEFF2 CSAD GPM6A KCNT2 USP13 RAB30 CNTN1 LDLRAD3 CHD6 FSHR EML4 EPB41L3
Column: pnas.2410331121.sapp.pdf-114-PLA2G4A

Genes (40): STIM2 RASSF4 PPA2 NUP210L AGBL1 PAWR POLR1F RNF150 SLC25A13 PELI2 AK3 RYR2 LRP5 THBS1 RGS2 CDH20 ELF1 GNRHR GMPR TRAK1 FCHSD2 CPLX1 RUNX1T1 SLC2A13 EBF1 PTGDR ADCY8 PPP3CA XRRA1 NBEA PLXNA4 HSPA4L DOCK4 CDKAL1 SV2B FMO5 NTNG1 PAXBP1 KIRREL1 SHROOM2
Column: pnas.2410331121.sapp.pdf-115-AC013652_1

Genes (41): TANK CHRM3 ELN PRICKLE1 FSTL1 ITGA7 MPDZ MATCAP1 GPSM2 SLK KLHDC2 FAM135B GFPT2 MIPOL1 CLIP4 PRKG1 SCG2 SH3PXD2B LURAP1L KIAA0586 ZNF680 ERMP1 BICD1 SEMA6D MCTP1 ETFRF1 AKAP1 MAP2 AHI1 SLC36A4 SGCE HNRNPDL CDC42BPA RALGAPA1 NWD2 TRIM37 ADGRB3 LSAMP NRN1 CFL2 SPAG16
Column: pnas.2410331121.sapp.pdf-116-GAS2

Genes (39): ILDR2 CDH12 PDLIM3 TTC8 CLASP1 ZNF521 SMAD9 ZSWIM7 TTC21B PIPOX HRK UNC80 COMMD10 ZNF207 IL7 FRMD4A ZNF213 TMEM163 CLCN4 KCNC2 CHCHD3 FRY CUX1 PKN2 NRP2 ZBED5 NOS1 ERO1B UBE2E3 VWA3B ARHGAP12 PURG ZFAND6 PODXL KLHL1 GAD2 PPM1L NCOA1 ROR2
Column: pnas.2410331121.sapp.pdf-117-ZFYVE16

Genes (38): NDST3 VWC2 ETFDH TMLHE PDXDC1 GLCCI1 SLC3A1 PTGR1 DENND4C TNR BEND6 PLAT CCND3 SHPRH MPP7 ELF2 PPARGC1A TLE1 GCFC2 CCNI TNIK HMCN1 MAP1LC3A RASGRP1 GLRB PTPN14 GPR39 FAM13A YPEL4 MTFR1 MDH1 CRLF3 TTC39C RNPS1 DENND5B RAPGEF2 CYLD HMGN3
Column: pnas.2410331121.sapp.pdf-118-RPA3

Genes (36): REV1 SETBP1 TMEM50B MYO16 RNF217 ERC1 ZNF66 TFDP2 METTL4 CAPS2 MNS1 GPM6B HGF PTPN21 MYO1B SNF8 P4HA1 ENTPD3 DNAJC1 USP3 SCG3 LRATD1 THSD7A SCLT1 FN3K TTBK2 EZH2 MBD5 MAML2 FRMD3 VSTM2B LDB2 GTF2I PPP1R21 PGAP1 TRIM67
Column: pnas.2410331121.sapp.pdf-119-AC087286_2

Genes (34): NAP1L4 ITPR1 NDUFAF6 ARGLU1 ZC3H14 MLLT10 LRRC1 STAU2 PLA2R1 CAPN7 CISD1 NNT JAK1 ELAVL4 PARVA UBE2G2 CEP112 ALDH1A2 FASTKD1 RALGAPA2 ZDHHC2 CD99L2 GPR75-ASB3 IFNGR2 TMPRSS11D ZNF248 USP6NL EXTL3 SSH2 SCN1A LRP2BP PDE10A GPBP1 EXOC4
Column: pnas.2410331121.sapp.pdf-120-ATF7IP

Genes (34): ZNF100 WDPCP KIAA0319 NDUFS1 UBAP1L FOXN3 ZPBP BMPR1A GPCPD1 CCDC85A SETD5 ITGB3BP TTC19 SYNC CC2D2A HDX GNAS WSB1 RICTOR HHIP ARMC8 ZEB1 TMEM135 PRKD3 E2F5 KLHL32 FADS1 STMN2 PTPN2 STAG1 CAMKMT SLC8B1 ST3GAL1 PDE4DIP
Column: pnas.2410331121.sapp.pdf-121-GLIPR1L1

Genes (44): CGGBP1 CHM PSMA3 RCAN3 SPDYE3 MXI1 MEGF9 CAMK2D N4BP2L1 QTMAN YTHDC2 PRKRA UBR5 SYT14 ACMSD PLCXD2 PGM2L1 DNAJC12 LIMA1 TRIM73 ST6GAL2 KLHL24 SESN1 ADNP2 STXBP5L CENPC RNF169 AAMDC C11orf58 TMOD2 MED13L NR4A1 MTA3 DENND6A UBE2Q2 WASF3 PELI1 FAM184B PCMTD2 SPATA7 P2RY14 HSD17B4 RNF145 CASD1
Column: pnas.2410331121.sapp.pdf-122-AC009975_1

Genes (37): PRRX1 YAP1 ATP1A2 PTPN4 CTXND1 LAMA4 CD38 FAS MDFIC PRDM16 CRB2 SLCO1C1 SLC1A3 SWT1 ITPKB KIAA1755 ACSBG1 GRAMD2B LPAR1 DAAM2 PLSCR4 ZFP36L1 GINS3 TCF7L1 EFEMP1 RHOJ SERPINI2 HEPACAM PRR5L XAF1 WDR49 AQP4 COL4A5 PREX2 COLEC12 ABCA8 COL4A6
Column: pnas.2410331121.sapp.pdf-123-AMY2B

Genes (40): ARHGAP31 CYBRD1 ARHGAP42 MEIS2 RGMA NHSL1 PTPRZ1 CEBPD ALPK1 SCARA3 HEPN1 GLI3 GFAP FGFR3 CD44 PRKD1 WWTR1 RASL12 SLC4A4 NOTCH2 ALDH1L1 PDGFRB RGL3 GLIS3 LAMA1 IGFBP7 IGFBP5 SLC25A48 CCDC80 SLC22A3 F3 RREB1 MEGF10 TTYH2 ABCC9 RFTN2 SOX2 BMPR1B MRC2 ZEB2
Column: pnas.2410331121.sapp.pdf-124-TCF7L2

Genes (45): SLC2A10 CD9 RARG P2RY1 NOTCH1 YBX3 GOLIM4 EZR SLC39A12 FAM181B CXCL2 EYA4 IL33 SPARC LPAR4 VCAN MYO1E ARHGEF26 BCAN SLC16A12 ETNPPL MYOF ANKFN1 PAMR1 NFIA ADAMTS12 QKI RANBP3L ADAMTS9 ID3 PARP9 AEBP1 PALMD PARP14 BOC RASSF9 ACSF2 CHST15 HEY2 GGT5 ANXA1 SPARCL1 TNC SULT1A1 NFIB
Column: pnas.2410331121.sapp.pdf-125-SAMD9L

Genes (43): CABCOCO1 PTN TTPA ARMC3 PDLIM3 ABCA1 MICA LGR6 PDE3A SALL3 FAM111A CACHD1 ZFP36L2 SOX5 EMP1 REST COL5A3 RFX4 ID4 ATOH8 CRISPLD1 ACACB PHYHD1 ITPR2 SNTB1 MASP1 KANK1 LEF1 RSPO2 ITGB4 ADCY2 LRIG1 CSGALNACT1 SULF1 MATN2 SMAD6 CHI3L1 AASS PRELID2 CD99 TMEM63A SUCLG2 TGFBR3
Column: pnas.2410331121.sapp.pdf-126-NOD1

Genes (43): ACSS3 IL4R PDGFC STARD13 TEX15 ACSS1 NAA11 LCNL1 PLEKHG1 CDC42EP4 HOPX PTPRK ADGRA3 UACA PTPN20 TRIM22 MYO16 SLC25A18 CPXM2 PTPN13 NDRG2 LGALS3 RORA RORB HNMT DDR2 DCN PIRT BAMBI PARD3B TNS1 DOCK5 CDC14A DDX60 SLC7A11 HEPH TANC1 MMP28 EDNRB ARAP2 APOE VCAM1 BDH2
Column: pnas.2410331121.sapp.pdf-127-NKAIN4

Genes (40): EPAS1 LITAF FKBP10 ADGRV1 HNF4G NKAIN3 TXNIP TGFBI TMEM144 C1RL BBOX1 NID1 FAXDC2 WIPF1 FRMPD2 ITIH5 HEG1 RHPN2 AHNAK GPRC5B ANTXR2 LHFPL6 NWD1 DOCK1 STK3 CNN3 PGGHG CFH PITPNC1 PER3 PDZRN3 PDPN OPHN1 PLPP3 PON2 MLC1 GPC4 ATP1B2 SMO TTYH1
Column: pnas.2410331121.sapp.pdf-128-EFHC2

Genes (42): MGST1 ZBTB16 AXL PLOD2 BCL2 GJA1 SNX21 SOX9 CYP27A1 SP110 GLI2 ITGA6 SULT1C4 HAS2 ADAMTS17 MECOM PHLDB2 PREX1 IRAG1 WIF1 MMD2 ANOS1 TOGARAM2 CECR2 ADAMTS3 SPON1 C1orf198 PDE7B NFIX MAPK4 KANK2 STK33 TRIM56 ETV1 PMP22 PHF21B NTRK2 TNFRSF1A GASK1B VWA3A AMOT CLU
Column: pnas.2410331121.sapp.pdf-129-GSTT2B

Genes (38): BARD1 ZNF217 TNFRSF11B LRRC3B AR GRM3 CTDSP1 DDB2 CRB1 KREMEN1 NDE1 NPAS3 IRAK3 TTC6 ARHGEF6 ANTXR1 LRMDA TCEA3 C1S EMP2 LIX1 FAT1 AGT CALCRL TNFRSF1B C19orf18 MSI2 COL1A1 SH3PXD2B PGCKA1 FRMD6 TTC29 WFDC1 S100B C1R OSMR ZNF521 FREM1
Column: pnas.2410331121.sapp.pdf-130-KCTD1

Genes (42): PLEKHB1 SOX6 CASP7 GNB4 ECM2 ENKUR ADHFE1 CDHR3 COL8A1 JAM2 CLYBL FCGRT ZBTB20 GTF2A1L PDLIM5 VEGFA DIPK2A ASAP3 OAF MTHFD2L PRAG1 STK32A FIGN STUM ARHGEF3 DCLK2 LEKR1 TDRD3 CST3 COL23A1 BAG3 TTC23 HERC5 FAM107A COL5A2 APCDD1 RAI14 PPP1R3B PLS3 RAD51B ARSJ PKNOX2
Column: pnas.2410331121.sapp.pdf-131-NBPF26

Genes (41): KIF24 NKD1 APOLD1 LTBP2 ACADL WWC1 PARP4 TC2N NET1 TMEM132C NBPF19 FBN2 TRPS1 KCNJ16 VIM PBXIP1 CHST9 NBPF14 HSD17B14 CTNNA1 SMAD3 SLC6A16 ZNRF3 PPP1R42 EXPH5 ELOVL2 OGFRL1 SLIT2 TNS3 TGIF1 PLTP CCL2 PAX6 NFATC1 ITGAV NEK7 CCDC170 BMP7 PLCH1 MVP PNRC1
Column: pnas.2410331121.sapp.pdf-132-PTCH1

Genes (39): CFAP43 ASPH ADAMTS6 SORBS1 ELF1 LGI1 ERBB2 ST8SIA1 EIF3E LRIG3 GSN CHI3L2 ANGPT1 CHST3 ENTREP1 PRSS12 PI16 KLF9 ERBIN ANXA4 DCHS2 CP FGFR2 VRK2 BCO1 SALL2 CPQ EEPD1 CNTNAP3B CNKSR3 NADK2 NOX4 MGAM PFKFB3 CATIP BCL6 IQGAP2 CDH20 RFX3
Column: pnas.2410331121.sapp.pdf-133-GPM6B

Genes (36): CLEC2D COL5A1 PPP2R2B LATS2 STARD9 EVA1C ABCA13 GAREM1 AIF1L ODAD2 UTRN PTPRG NR2F1 SEMA6A EPOR MYLK MAP3K20 PCED1B TMEM220 MSN FHAD1 SRPX PPIL6 SAT1 THBS4 ARX SP100 ZMAT1 CFAP54 ARHGEF4 GAB1 NCAN CLIC4 C1orf54 LIFR PRIMPOL
Column: pnas.2410331121.sapp.pdf-134-CCDC146

Genes (34): PRDM5 NUDT4 FBLN5 TEX9 CGNL1 PRTFDC1 KITLG CFAP53 TTC23L GALNT15 MTMR10 GULP1 LDLRAD3 NAALADL2 TESC WWP1 LMO2 NOS1AP CRIM1 TPD52L1 TET1 TGFB2 TEKT1 SPAG17 RGS20 MEIS1 MKX SMURF2 DECR1 TSC22D4 COLGALT2 RASSF4 DNAI3 NACC2
Column: pnas.2410331121.sapp.pdf-135-AC090825_1

Genes (38): SLC44A3 KIF13A SPINK5 SFXN5 SHROOM3 DST SSPN ITM2C CLDN10 APC KCTD15 EPS15 LGR4 TP53 CC2D2B CRYBG3 GLUL GPM6A IQCK VXN SYNE2 SLC39A11 LPL LRRC9 UST WLS GLUD1 CIMIP6 PTPN14 ECHDC2 THBS2 TBL1X ATP13A4 DPF3 CYP39A1 SLC9C2 TMEM232 ALDH7A1
Column: pnas.2410331121.sapp.pdf-136-BHLHE41

Genes (41): FTCDNL1 TIPARP PRTG COBLL1 PLXND1 ARMH1 ENOSF1 CARD8 DPP10 MSRB3 HEY1 S100A10 RPGR C2orf76 CMYA5 GHR ADGB DCDC1 GYG2 MACF1 IGFBP4 RIN2 MYO5C DTNA RERGL STAMBPL1 TNFRSF19 SLC25A43 SPAG1 TMCO4 MITF C3orf70 KCNJ10 VSIG10 SPATA17 JUP COL27A1 BCKDHB FBXL7 ACOT11 TMEM123
Column: pnas.2410331121.sapp.pdf-137-SMAD1

Genes (37): WASHC3 FOXP2 DRC9 MAMDC2 PSD3 PFKFB2 EPHA7 LRP10 LIMS1 ROR1 FAM114A1 ALG14 ZNF680 FAT3 PLAGL1 ZNF280D GAD1 MYO10 MYOM1 ITGB5 DNAH12 FBLN1 PLAAT3 PAG1 FAT4 DYNLRB2 KAT2B SERINC5 HES1 WWOX MLIP SSBP2 DRAM1 ZC3HAV1 DERA FAM184A ECRG4
Column: pnas.2410331121.sapp.pdf-138-IRF3

Genes (36): METRN KLHDC8A CYP7B1 HDHD3 FHIT HMCN1 SMOC1 C3 IL6ST DPP8 ZNF438 NEK11 NTN1 SIRPA TGFBR2 B2M STON2 PEBP4 EFHD1 ADD3 IGSF11 PTPN7 PEAK1 RFX2 HIF3A CYTL1 NEK5 RIN3 CRYAB EVC SMAD9 DIAPH3 FSTL1 MAML2 MTARC2 ZHX2
Column: pnas.2410331121.sapp.pdf-139-CYP1B1-AS1

Genes (40): NSUN7 EPHX1 CRADD ALDH2 PIR MYH14 CDK5RAP2 TLE1 P2RX7 TBC1D1 FERMT2 ESRRG ELN KNOP1 HEATR5A RBMS3 ACTN2 NPNT GABPB2 FADS2 ZFPM2 GPCPD1 TTC12 KRCC1 BRINP2 SCD ZNF684 MAP2K6 NIBAN1 LTBP1 KLKB1 NAV2 EMC2 HTRA1 MARCHF3 BMP2K KLHL25 GANC RAVER2 DNAH11
Column: pnas.2410331121.sapp.pdf-140-RORA-AS1

Genes (40): WASF2 RNF213 SIPA1L2 USP40 SPRY2 PLXNA2 TOB1 SHROOM2 CD109 HLA-C DNAI4 IDNK JUN DNAH7 UNC13B DNAH9 SNX31 CFAP70 PRKCH PALLD TULP3 MTM1 ITPR1 GABBR1 EPB41L2 FBLN7 BICC1 FMNL2 LRRC69 EMID1 CFAP52 MFAP3L CPT1A TCTN1 TMOD1 MCUB PLEKHA2 CELSR1 ZNF608 NSRP1
Column: pnas.2410331121.sapp.pdf-141-FOXO1

Genes (40): RGS22 PPFIA1 SLC25A53 GEMIN8 RHOBTB3 GTF2IRD2B THAP9 AFG1L GNG12 OTX2 RNF182 APLF MIS18BP1 NR3C2 KANSL1L GLT8D2 VWA3B DCP1B SERPING1 MERTK LYN MAP3K19 MOB1B NR1D2 TMEM65 MPC1 AMZ2 UFL1 DOCK7 ABI1 ARRDC3 SLC44A1 CPSF2 HYDIN PSD2 HS3ST3A1 ZBBX CA3 PCSK5 IFI27L1
Column: pnas.2410331121.sapp.pdf-142-DARS

Genes (40): CEP85L SLC9B1 TSHR BCAR3 ACTA2 CFAP299 MTSS2 AP3B1 BACE2 MTUS1 RNF19A KLHL27 ZBTB37 ANXA2 ETV6 MBNL1 PROS1 ADRA1A HVCN1 MFGE8 SCAF11 RIPOR3 KIAA1671 TMEM87B SLC18B1 TCF4 DDX59 ARHGAP21 ARHGAP10 ESD VEZF1 IL3RA STAT3 NME3 ITM2B PTAR1 DRC11 CEP112 HIF1A IBSP
Column: pnas.2410331121.sapp.pdf-143-MALRD1

Genes (41): FNDC3B MMP24OS CD81 PHF21A INPP4B PALD1 NRP2 FBN1 EID1 CHRM3 SF1 DISC1 OARD1 BAZ2B OSGIN2 MXI1 PROX1 TTLL9 TANK ZNF107 NRCAM SEPTIN10 TMC1 UGCG SERPINE2 ANKRA2 B3GALT5 MAPK10 MYH9 HMGN5 APH1B GSTO2 CHKA LRP4 CTNNB1 CFAP100 PPP2R1B GMPR C2orf72 REEP3 PJVK
Column: pnas.2410331121.sapp.pdf-144-CLHC1

Genes (38): SPRED1 ANP32E TPCN1 GPR75-ASB3 POLK PLCE1 METAP1D TP53BP2 IDH1 RPS27L CABLES1 DDX17 FGGY METTL24 PARP6 LRRK2 INSIG1 MAP4 BBX OSBPL1A FUT9 TUBA1C MNS1 SLC9A8 ZNF736 ZNF43 SUGCT DEK CEP83 BMAL1 GALNT10 IKZF2 SERPINB6 TSC22D2 PELI1 CFAP47 ANKRD29 TOR1AIP1
Column: pnas.2410331121.sapp.pdf-145-ZNF621

Genes (39): PHKG1 PPP2R5A NEK3 HYCC1 DYNC2LI1 KATNAL2 TMEM164 NT5DC1 FAM229B MED14 FAM227B CYP4V2 ARID2 MUSK GLIPR1L2 LAPTM4A CEP126 BAZ1A ENSA JDP2 FANK1 MARCKS N4BP2L2 HSDL2 PIK3C2A DOCK10 PRIM2 NME5 TACR1 NOVA1 SPAG6 ATG10 WARS2 THUMPD2 FAM135A ZFAND6 PLAG1 CFAP44 RIPOR2
Column: pnas.2410331121.sapp.pdf-146-LINC01004

Genes (37): FMN2 THAP6 AGBL1 SLC25A37 B3GLCT TMEM267 ATP5MC2 RFC1 LONRF3 KMT5A TAB2 TESK2 ZNF770 ST3GAL1 SND1 LPXN SHISA5 COL6A3 PCDH9 ALDH6A1 IRF2 BBS2 OSBPL10 COG4 EIF2S3 SPATA6 GALR1 HMGCLL1 TVP23B SLC35B4 AK4 TIMMDC1 SKA2 IMMP2L SON PDE10A ITGA2
Column: pnas.2410331121.sapp.pdf-147-PPCDC

Genes (39): AFF1 AKAP7 DNHD1 THADA EFCAB11 ACYP2 ZNF846 CATSPERE C1orf52 LAMA2 FAM81A IFT74 USP6NL ATF7IP BMPR1A UEVLD FZD6 SAXO2 GOLGA1 DNAI7 CFAP97D2 KLHDC1 LRP2BP RBM47 TRDN WNT5B ARHGAP5 HELB FGF1 ARHGEF40 KLHL13 DHRSX JHY SORL1 LARP7 P4HA1 UBN1 AHCYL2 AKAP10
Column: pnas.2410331121.sapp.pdf-148-FOXO3

Genes (44): UBE3B LRP1 SLC10A7 PDZRN4 HHAT SCP2 RHBDD1 PTP4A2 DRC1 RBM12B SHOC1 RPS29 RBMS2 OTUD7B STXBP3 EXTL2 CCDC14 CCNB1IP1 CARF DRAM2 GSAP CFAP69 XRCC4 FEZ1 MRPS27 STK17A CCDC102B RPL30 CYB5B FAM227A ELP4 NCKAP1 DPYSL3 TMEM254 PLXDC2 FDFT1 PCBD2 MKLN1 LPIN2 IFT88 SMAD5 FZD3 IQCH CBFB
Column: pnas.2410331121.sapp.pdf-149-ZBTB1

Genes (47): USP45 PAXBP1 NRBP2 SLC16A2 LRGUK PCCB AKT3 ATAD2 TNFRSF10B ZNF862 STEAP2 C12orf56 OSBPL11 LRRIQ1 TERF2 METTL4 NIPSNAP2 CFAP96 KDM3B TMEM67 ECHDC1 KATNAL1 KIF27 ESR1 RNASEH2B AIMP1 CBX5 LRP6 SERP1 SLC25A27 PRNP FGF2 PPP2R2A ACAD10 TLK1 RCOR1 FGD6 TMEM165 GAN ANKDD1A CFLAR PLEKHH3 EVI5 MAOB BAALC ACP6 DTX4
Column: pnas.2410331121.sapp.pdf-150-VGLL4

Genes (45): PSMG4 TCEA1 TENT2 TTC39B ADAMTS18 ADAM12 LPAR6 KLHL5 DAPK1 ADGRL2 RMDN1 ST6GAL1 SRBD1 BCAP29 WDFY2 RNF220 JKAMP PPP2CB TMEM135 GCFC2 PITPNM2 CHPT1 YAE1 STPG2 ZNRF2 ELMOD3 FAM171A1 LRBA PDE9A PC TTLL5 CTPS2 ZDHHC14 DPH6 WBP1L BCLAF1 CCDC40 DSE CTDSPL ABCD3 METTL15 LPP PHKA1 ANKAR AGBL3
Column: pnas.2410331121.sapp.pdf-151-ETFDH

Genes (41): MAPDA INTU AK3 TRAF3IP2 CHL1 ANKRD10 EPM2AIP1 SLC25A17 ENO1 ZBTB25 NUBPL STYXL1 DMGDH GABBR2 STK38L EPM2A SPART GATAD1 DGLUCY CC2D2A ZNF302 LYPLAL1 XPNPEP3 FEZ2 RBMX ARGLU1 XPO4 ATP2C2 NAPEPLD ZNF532 SAMD4A POFUT3 PYGO1 STX5 TBC1D32 INVS NHLRC2 FGFR1OP2 PPARA ZNF83 FAM13A
Column: pnas.2410331121.sapp.pdf-152-SCD5

Genes (41): COG5 NPAS2 ZNF516 EGLN3 ANGEL2 PAAF1 ERCC6L2 TCF12 SPICE1 CEP95 TNIK MTERF1 PLEKHA5 TTC8 DAZAP2 QTMAN MLH1 COMMD10 CCDC171 CREBZF DENND2B AGL MDM2 TAF11 ZNF397 E2F3 SLC35D1 PHYKPL UBE2E3 APIP CCDC191 PABIR3 B3GAT2 THSD4 PTPN3 HNRNPF ELOVL5 EFCAB13 SYNPO2 PIK3C2G SP3
Column: pnas.2410331121.sapp.pdf-153-WAC

Genes (44): CLIP1 CDKL3 ARL3 DMTF1 UBXN2A FYN SEC22B MSMO1 UGP2 DIXDC1 ARHGAP12 LMCD1 CCDC18 TJP1 RNF13 SLC30A7 CSAD UBA5 PRKD3 TAPT1 ZNF644 ZNF717 ZFP14 PRUNE2 GALNT16 ZNF197 SLX4IP NFAT5 TBL1XR1 BBOF1 ATP10D C11orf65 GPT2 SPIN1 SLC25A13 CCS SLTM PRCP FN1 DCDC2 FANCC ABCC1 TMEM50B KDM6A
Column: pnas.2410331121.sapp.pdf-154-SLC25A26

Genes (46): TLK2 SH3D19 SEPTIN7 INTS2 MED12L STXBP4 BTBD1 NAMPT IFT43 GNA13 DPY19L1 POLA1 NUCKS1 BIRC2 ITGB8 RSRC2 KCNT2 EPHA3 ARFIP1 RIMKLB MAN2A1 CACNB2 ZRANB1 HNRNPA3 TASOR CCNH HIPK3 DNAH6 ZNF141 ZFX FAM228B INTS9 POLI SNX24 STIM2 ZEB1 TRIM66 PCCA PHLPP1 REPS1 LRP1B TMEM178A STX8 CA5B COBL POC1B
Column: pnas.2410331121.sapp.pdf-155-RBM41

Genes (46): AHCYL1 PNPLA8 XIAP RIGI KLHDC2 RNF217 SENP6 YTHDF3 FAM3C AOPEP ULK4 DTWD1 ACTN1 MIER1 SESN3 SRI FBXL5 SMAD2 ASAP1 USP3 NFE2L2 LEPR PDCD4 MED13L FBXL4 SGK3 STK39 ZNF518A RUFY3 CSNK1E EFHC1 TSHZ2 HIBCH TMEM233 ARL13B RSPRY1 DYNC2H1 PCGF5 ATP2A2 TEAD1 IDI1 PPARGC1A PARN ZDHHC2 TRIM13 RASSF8
Column: pnas.2410331121.sapp.pdf-156-ATF7IP2

Genes (44): NCOA2 GPBP1L1 CWF19L2 GATAD2A PHF3 ST3GAL5 ZNF708 ATP11C AKAP13 CNIH3 ADIPOR2 COX15 B3GALNT2 SCAF8 CPEB2 ACSL3 AASDH SQLE TET2 MFHAS1 ATAD2B ASCC1 UBE2E1 INTS6 CEPT1 RUNX2 FNBP1 ZXDC CDR2 PPP4R3B WSB1 ZNF827 IWS1 EPC2 SMARCA2 SWT1 SS18 PAN3 COG7 DNAAF11 ATE1 MRPL19 SASH1 ZDHHC17
Column: pnas.2410331121.sapp.pdf-157-HNRNPA2B1

Genes (43): ALDH1A2 NUP153 TFG PSME4 CEP192 SCRN3 BRD10 FRS2 KCNN2 ENPP1 MTR UQCC1 ZRANB3 POGZ MPZL1 NR2C2 SNAP23 PIBF1 PIP5K1A TEFM SLC1A2 CHSY1 ARHGAP29 KIF16B ELF2 PALS1 HELZ ATOSA ZFYVE16 ANO6 RBL2 GKAP1 SREBF2 CSNK2A1 MED13 CNOT1 GBE1 PHC3 ZNF407 ZNF431 PRMT2 RB1 FBXO3
Column: pnas.2410331121.sapp.pdf-158-AATF

Genes (45): TYW1 GOLGA4 B4GALT5 PARD3 PBRM1 SPEF2 ZFHX4 ZNF207 CSDE1 DENND1B GPSM2 LRRFIP2 RAB11FIP2 DKK3 NSD1 RNF38 ZDHHC21 SUPT20H KIAA0319L ZHX3 ATP13A3 CREB3L2 AQR DENND4C RBAK-RBAKDN DDAH1 DRC8 RPS6KA2 ALMS1 MORC3 OSBPL6 WAPL UPF3A PPM1L TTC14 MTMR3 CHD7 TRMT10B MID1 RABGAP1 LSM14A VWA8 PAPSS2 ATF2 AMOTL1
Column: pnas.2410331121.sapp.pdf-159-RIC1

Genes (47): CAST NRF1 HS2ST1 BCL2L14 ITSN1 ZFR NCOA1 STAG2 CHD9 BCL2L13 EFCAB6 NEBL CDK19 VPS54 TRHDE PPP1R12B PPP6R3 PPP1R9A APPBP2 XRCC5 UMAD1 MEGF9 MARCHF7 CASD1 MLLT10 TEX2 MTREX GPD2 WIPF2 FAM135B GEM NIPBL SLMAP NCK1 ZNF365 STRN3 TNPO1 DIAPH2 SLC35F5 PDE10A MPHOSPH9 TP63 SIK2 NR3C1 SPAG9 SLC20A2 GPBP1
Column: pnas.2410331121.sapp.pdf-160-CDK14

Genes (42): WDFY3 RYR2 BRINP3 ZNF804A CDH22 NCAM2 NDST3 GALNTL6 NELL2 ASXL1 ANKS1B ZNF385B CDH7 SIM1 ANO3 CSNK1A1 FGF13 GRM5 CDC14B PCDH9 LRRTM4 UTRN LHX1 CUX2 GRM1 CHRM3 MOK PCDH11X TENM3 VCAN UNC13C EEA1 PTPRD KCNIP4 VSTM2A ARMH4 SCN1A THSD7B FAM78B PPP3CC HNRNPC SLC35F1
Column: pnas.2410331121.sapp.pdf-161-SMC5

Genes (42): DOK6 HTR1E TENM2 PRKAG2 SGK1 SEMA6A LDLRAD4 CSMD3 KCNJ3 CACNA1G OLFM3 RBFOX1 MTUS2 GRM4 ARPP21 TRHR TMEM117 PLPPR1 SEZ6L ADGRB3 CNTNAP4 COL25A1 NCALD NETO1 SLC6A7 GUCY1A1 PCDH15 LINGO2 CNTN6 PDZD2 ITGA8 CDH9 PLPPR5 TCERG1L ROBO1 ARHGAP20 TRPC3 CDH6 XKR4 ZNF704 PLXNC1 KCNH5
Column: pnas.2410331121.sapp.pdf-162-IGSF21

Genes (45): TTC39B ZNF804B CALN1 HCN1 PTPRR STAC GRIN1 SEMA3A RNF175 NXPH1 PTPRK SLIT3 GUCY1A2 HDAC9 GRIA2 CDH12 KHDRBS3 GALNT14 RIMS2 CDH18 TRPM2 PATJ ST8SIA1 TAFA5 TRHDE NELL1 DPP6 PTCHD4 ADCY7 MCF2 MYO16 SDK2 PBX3 SYBU SLC17A6 NECAB1 HS3ST1 KCNIP1 COL14A1 LGI2 RTN4RL1 PTPRB CAMK4 SPECC1 TRPC5
Column: pnas.2410331121.sapp.pdf-163-CAMK2A

Genes (43): PLXNA4 CPNE8 TAFA1 GRM7 ACTN2 FAM153A KSR2 DGKI SGCZ GRIP2 LRFN2 TRANK1 SEMA3C NRXN1 CDH2 HCRTR1 ATP1B1 FCHSD2 JAZF1 MMD2 COL26A1 CDH20 FRAS1 PDE7B GABRA3 KIRREL1 OSBPL10 PCDH7 SLC27A6 COL11A1 SYT1 STXBP6 RARB NOVA1 HRH2 BCL11B NRIP1 AMPH RCAN2 HECW2 NPY1R BCL11A TMEM144
Column: pnas.2410331121.sapp.pdf-164-GXYLT2

Genes (42): KCNMB4 PPARGC1A SEMA5A GABBR2 FAM171A1 RAPGEF4 SLC8A2 PLPP4 RGMB ZNF521 KCNK10 KCTD16 CMTM8 PPP2R2B RBFOX3 LIN28B DOC2A CHST11 SAMD12 DENND1B KCNT1 NEXMIF EVL PROS1 CGN POSTN EPS8L2 SGPP2 GARNL3 STK32A STK32B NAALAD2 ABO RASGRP2 REPS2 AATF RSPO4 MAP2K6 KIAA1217 ZNF519 XPR1 KLHL5
Column: pnas.2410331121.sapp.pdf-165-RUNX1T1

Genes (44): LPA CACNA1B SNX7 SYNPR PRMT8 NKAIN3 CDK14 AEBP2 DYSF DLG2 CA10 PHACTR3 CIT CPLX1 PCDH19 LRRC36 SYN2 CORO6 ATP8A1 C2orf80 CDH4 DNAAF9 CHRM2 CYP4X1 KCNQ2 OSBPL1A LRRTM3 KATNAL2 TLE2 PTP4A3 FAAH2 CLEC2L ZNF618 SRRM3 LRP4 ZFR2 MAPK4 RPH3A ANKRD18B GAS2 PXYLP1 ONECUT2 KCNN1 RASGRF1
Column: pnas.2410331121.sapp.pdf-166-DPP10

Genes (44): ERC2 RASSF4 GOLGA8A SNX32 USP25 ACOT11 CSMD2 SH3BGRL TMEM38A ST8SIA5 GOLGA8B SLC6A11 ELMOD1 SERPINI1 FADS3 FBLIM1 PTPRG DPY19L2 ZNF385D UNC5D MCTP1 PCDH11Y SLC12A5 ANO4 BRINP1 GDPD1 PNCK FXYD7 SLC6A1 KLHL29 PIK3R1 CABP1 UNC79 NXPH2 AGRN GABRB2 GRAMD1B MEGF11 DCHS2 PLCE1 DGKB MVB12B SFMBT2 ANKRD36
Column: pnas.2410331121.sapp.pdf-167-IQSEC3

Genes (46): TSPAN2 DLGAP3 GPHN GRIK2 FNDC5 NECAB2 ADCY2 NINL ARRB1 ANKRD50 NT5DC3 HTR4 PFKP FOXN3 TNIK MICAL1 CACNG8 TSBP1 GLRB PRR5 RASGEF1C WNT5B NCKAP5 SCARB1 CERCAM CROCC MTMR7 SYNPO2 TMEM14A KCNT2 TMEM145 MPPED1 B4GALNT3 GNAL CCDC85A SCN3B TBL1X EPHA7 UBAP1L SCN8A SHANK3 FAR2 ADCY1 ACER3 MEF2C GRIK4
Column: pnas.2410331121.sapp.pdf-168-SLC41A2

Genes (44): TRPC4 SH3BP4 BMPER NEIL1 RNF144A TTC7B PKN1 KLHL3 MGAT5 DLC1 CHGA PRKCQ NTNG2 NCR3LG1 MED12L APBA2 NLGN1 CNTN2 FGF9 SLC4A4 UBAC1 VWC2L IGLON5 CNTN3 PTGIS FBN2 FASTKD1 ST6GAL2 ATP8A2 FLT3 RHOBTB1 JPH4 KCNB2 VWA5B2 PARM1 HCRTR2 TMC7 EEFSEC TSHZ2 ABCC8 SHANK2 ERC1 CCDC88A VSNL1
Column: pnas.2410331121.sapp.pdf-169-KCNAB2

Genes (35): PMEPA1 STAT4 CHCHD10 NYAP2 GSR HS3ST2 VSTM5 TSPAN3 EPHA4 PPP1R16B CCDC3 NASP GRIN3A MAL2 GPRIN3 KCND2 DCLK2 PIAS2 CASZ1 FKBP5 BCL11B IRX5 BEND6 CHL1 LUZP2 TTC39A OPN4 PLXNA1 ANO5 COL19A1 SCN3A FHAD1 IRX6 WNK2 BCL11A
Column: pnas.2410331121.sapp.pdf-170-TSPAN7

Genes (38): ANKRD29 GPC5 CALCR CPNE8 KCNQ5 LMO1 SPHKAP GRM5 AR IRX3 PDYN FOXP2 PCDH7 RND3 HCRTR2 HMGA2 UNC5D C8orf34 CCSER1 KCNK2 GALNT14 BRS3 MET LIPH GUCY1A1 COL12A1 GRIK1 SGCZ LAMA3 THRB GALNT13 GABRB1 LUZP2 HTR2C CNTN3 NLGN1 PLEKHH2 INPP4B
Column: pnas.2410331121.sapp.pdf-171-LINC01499

Genes (37): GABRA4 APBB2 ADAMTSL1 SYNE1 PRR16 TMEM255A GALNTL6 EDIL3 VWC2 BCL2 PBX3 IL15 TPM2 SORCS1 CNTN6 NTNG1 TEC BMPER DKK1 THSD7A TRMT9B IL7R NAALADL2 FGF13 TAC1 KALRN PTPRZ1 ZNF804A CTNNA2 VSTM4 LMO7 SLC8A1 SLC35F3 SIPA1L1 PTGDR SEMA5A AFF3
Column: pnas.2410331121.sapp.pdf-172-AC104803_1

Genes (38): PHACTR1 LHFPL6 PPARGC1A PCDH9 CACNA2D3 AFF2 PTPRM TPD52L1 IGF2BP2 CACNA2D1 NDST3 DGKB DOK5 TXK LRRC4C FRMD4B SNTG2 MARCHF1 TC2N GIPR HS3ST2 LRTM1 PLPPR5 DTHD1 BACH1 PHLPP1 CSMD3 TES ITGA6 TBXAS1 SLC38A4 GPR87 CELF2 FAM124A MAGI2 NRSN1 MED12L SGCD
Column: pnas.2410331121.sapp.pdf-173-SEL1L3

Genes (36): CRHBP LRFN5 ITGBL1 CHRNA9 MBNL2 SLC25A37 STK26 NYAP2 ZNF804B ARHGAP24 DLG2 MITF CAMK2D CCPG1 GRIA3 CTNNA3 ADCY7 PPM1E SH3RF1 FNDC3A KCTD8 CDH4 IL1RAPL1 CDH7 FGF1 SFMBT2 GABRA2 ZPBP NTS LGI2 KCNIP1 FAT1 P2RY14 COL11A1 EDA LURAP1L
Column: pnas.2410331121.sapp.pdf-174-SLC17A6

Genes (37): C7orf57 CDH23 PEG10 NUP93 CDH12 DPYD REPS2 TRERF1 PCDH11X PRLR EHD3 SEC24D GRID2 ACSL1 PARM1 CATSPERB MAGI3 EPB41L4A BCL2L15 NT5E MARK1 SORBS2 TENM3 LRRTM3 HIPK2 DNAJC12 NR3C1 HDDC2 PLXNC1 TMEFF2 RIMS2 LRP1B STXBP5 MEF2C CFAP77 RADX UNC5C
Column: pnas.2410331121.sapp.pdf-175-FAM122C

Genes (42): SGSM1 VEZT TMEM196 TAMALIN SORCS3 STAC EPHA6 NALCN ARHGEF2 LONRF3 ADAMTS3 FBLN5 GRM1 TMEM51 TMEM87B MYO5C ADAM23 KCNIP4 PCSK1 PTPRH SNTG1 CREB5 NELL2 MFGE8 GABRE JAM3 LHFPL2 ARHGAP27 MAP7 AK5 NSUN7 NR3C2 OPRM1 RAPGEF4 SYNJ2 SEMA3A PDLIM7 FERMT2 SEC14L6 FOXN3 ELL2 RUNX1T1
Column: pnas.2410331121.sapp.pdf-176-AMMECR1

Genes (34): FANCL ATP6V0A1 TBL1X CFAP20DC ARNT2 ASPH PTPRD MORC4 AFF1 KCNK1 ITGAX MLIP N4BP2 RPS6KA6 CRIM1 ZNF860 GABRQ SEC16B FGF12 PRKCG TINAG ADAMTS5 CDH2 CCDC50 CRADD ZSCAN18 PLPPR1 DPY19L1 KLHL3 TRPM3 TENM2 NPNT GRIA2 PNP
Column: pnas.2410331121.sapp.pdf-177-MYO5B

Genes (8): SLC6A3 OLIG2 KCNJ6 SOX6 TH OTX2 ALDH1A1 CALB1
Column: pnas.2410331121.sapp.pdf-178-Antigen

Paper: PMC11588066 (part 2 of 2)
